Paper: PMC10279977
Gene lists read by software from the paper's tables and supplementary files (Rummagene). Names were converted to human gene symbols, whatever the organism studied; row order is not kept.

Column: fimmu-14-1196123.pdf-12-Target
Genes (9): AHI1, BACH2, IFNGR1, IL20RA, IL6, IRF5, IRF8, MYC, TNFAIP3
